Paper: PMC9336541 (part 2 of 2)
Gene lists read by software from the paper's tables and supplementary files (Rummagene). Names were converted to human gene symbols, whatever the organism studied; row order is not kept.

Column: Table_3.XLSX-C-vs-H6-L_filter_annot-Unnamed_18
Caption: Click here for additional data file
Genes (1785): A2M A4GALT ABCA1 ABCB9 ABCC1 ABCC10 ABCC5 ABHD14B ABHD4 ABL1 ABTB2 ACAA1 ACACA ACAD10 ACADS ACAT1 ACAT2 ACBD4 ACBD6 ACHE ACIN1 ACKR3 ACOT8 ACSL1 ACSS2 ACTB ACTG1 ACTN4 ADA ADAM15 ADAMTSL4 ADCK1 ADCY4 ADGRA2 ADGRF4 ADGRL2 ADI1 ADISSP ADM ADNP ADORA2B ADPRM ADPRS AEN AFDN AGPAT2 AHCTF1 AHCY AIF1 AIFM2 AIRE AJUBA AKAP13 AKAP6 AKAP9 AKNA AKR1B1 AKR1C1 AKR1C3 AKR7A2 ALDH1L2 ALDH2 ALDH4A1 ALDOA ALDOC ALKBH7 ALS2CL AMDHD2 AMN AMPD2 AMZ2 ANAPC1 ANAPC4 ANAPC7 ANKH ANKHD1 ANKIB1 ANKRD10 ANKRD12 ANKRD13A ANKRD13C ANKRD17 ANKRD26 ANKRD27 ANKRD29 ANKRD44 ANKRD49 ANO1 ANXA6 AP1G1 AP1M2 AP2A1 APBB2 APC AQP3 ARAP3 ARFGAP3 ARFGEF1 ARFGEF2 ARG2 ARHGAP23 ARHGAP35 ARHGEF12 ARHGEF2 ARHGEF26 ARID1A ARID2 ARL3 ARL6IP5 ARNT2 ARPC1B ARPIN ARRB2 ARRDC2 ARRDC4 ARSA ARSL ARTN ASH1L ASNS ASPHD2 ASRGL1 ATAD1 ATAD2 ATG2B ATMIN ATOX1 ATP10B ATP11A ATP12A ATP2A2 ATP2B1 ATP2C2 ATP5F1D ATP5F1E ATP6V0A1 ATP6V0B ATR ATRAID ATRX ATXN1L ATXN7 ATXN7L2 AVPI1 B4GALNT1 B4GALT5 B4GAT1 BABAM2 BAK1 BATF2 BAZ1B BBX BCKDHB BCL2L14 BCL6 BCLAF1 BID BIN1 BIRC6 BLM BLOC1S3 BLTP3A BLVRA BLVRB BMI1 BMP4 BMPR1A BOC BOD1L1 BOLA1 BPHL BPTF BRCA2 BRCC3 BRD10 BRD2 BRF1 BRI3 BRI3BP BRPF3 BSCL2 BTAF1 BTBD2 BTC C1QBP C1RL C1orf115 C2CD3 C3 C6orf120 C6orf89 C8orf58 CAB39L CABLES2 CALCOCO1 CAMK2D CAMSAP1 CAMSAP2 CAMSAP3 CAND1 CAPN7 CAPZB CARD10 CASTOR1 CASTOR2 CAV2 CAVIN3 CBX4 CBX5 CBX7 CC2D1A CC2D1B CCAR1 CCAR2 CCDC137 CCDC138 CCDC14 CCDC32 CCDC40 CCDC47 CCDC80 CCDC9B CCN2 CCND1 CCND3 CCNI CCNL1 CCNT2 CCNYL1 CCS CCT6A CCT8 CD37 CD59 CD81 CD9 CDC20 CDC25A CDC42EP1 CDC42EP4 CDC42EP5 CDC45 CDH6 CDK10 CDK13 CDKN1A CDKN2D CEACAM19 CEACAM5 CEBPZ CENPF CEP104 CEP135 CEP162 CEP250 CEP43 CERCAM CERT1 CES3 CETN2 CFAP54 CFH CFTR CGNL1 CHAF1A CHAF1B CHCHD10 CHD3 CHD6 CHD7 CHD8 CHD9 CHKA CHM CHRD CHST10 CHST4 CHST9 CIRBP CITED2 CKB CLASP2 CLCA1 CLCN2 CLEC11A CLIC4 CLOCK CLPP CLRN3 CLSPN CMBL CMTM7 CNDP2 CNOT1 CNOT3 CNTRL COA1 COL1A1 COL8A1 CORO1B CORO2A CPSF3 CPSF6 CPT1A CPT2 CRAMP1 CREB3L2 CREB3L3 CREB5 CREBBP CREBZF CREG1 CRELD2 CRIP1 CRY2 CRYZ CSDC2 CSE1L CSF1 CSNK2A2 CSRP2 CST3 CSTB CTC1 CTDSPL CTH CTIF CTNND1 CTSA CTSH CTSK CTSL CTSZ CUL4A CUL5 CXCL16 CXCL2 CXCL8 CYB5R3 CYB5R5 CYLD CYP2W1 DAB2 DACH1 DAG1 DAP DAPK1 DAPK3 DBNDD1 DCAF6 DCTN2 DDAH2 DDIT3 DDIT4 DDT DDX19A DDX31 DDX39B DDX3X DDX46 DDX5 DDX51 DDX60 DEF8 DEGS1 DENND6B DGAT1 DHCR7 DHDH DHRS1 DHRS11 DHRS4 DHX34 DHX36 DHX58 DHX9 DICER1 DIDO1 DIP2A DIRAS3 DIS3 DIS3L DKK3 DLG5 DMAP1 DMBT1 DMPK DMTF1 DNAJA1 DNAJB1 DNAJC1 DNAJC13 DNAJC7 DNAJC9 DNASE1 DNASE1L1 DNASE2 DNM1L DNMT1 DNMT3B DOCK1 DOP1A DOP1B DPH7 DPM3 DPP9 DPY19L3 DPYSL2 DSC2 DTNA DUSP1 DYNLT1 DYRK1A DZANK1 E2F1 E2F4 ECH1 ECHDC1 ECI1 ECI2 ECM1 ECPAS EDF1 EDN1 EEF1B2 EEF1D EEF1G EEF2 EEF2K EFEMP1 EFHC1 EFHD2 EFNA3 EFNB1 EGLN1 EGR1 EGR2 EHD3 EIF2AK4 EIF2B2 EIF3B EIF3F EIF3K EIF4B EIF4EBP1 EIF4EBP2 EIF4ENIF1 EIF4G1 EIF4G2 EIF4G3 EIF5 EIF5B ELAPOR1 ELF2 ELF4 ELMO1 ELMO2 ELOA ELOVL6 ELP1 EML2 EML3 ENDOD1 ENOX1 ENOX2 EP300 EP400 EPAS1 EPC1 EPHA2 EPHB2 EPHX1 EPHX2 EPM2AIP1 EPN2 EPPK1 EPS8L1 ERBB3 ERCC6 ERF ERO1A ESD ESPN ETHE1 ETNK1 EXT1 EYA1 F11R F2RL1 F2RL2 FAAH FADS2 FAH FAM110D FAM120A FAM131C FAM151A FAM174A FAM177A1 FAM193A FANCA FANCI FASN FAT1 FAU FBLN5 FBRS FBXL17 FBXL19 FBXL2 FBXO38 FBXO9 FCGRT FDXR FERRY3 FGFR1 FGFR3 FGR FHL3 FIBP FILIP1L FLAD1 FLCN FLNC FLOT1 FLRT3 FMC1 FMNL1 FNBP4 FOS FOSB FOXJ1 FOXQ1 FOXRED2 FRAS1 FREM2 FRRS1 FSCN1 FSTL3 FTH1 FTL FUCA1 FUS FUT3 G6PD GAB2 GABARAPL1 GABPA GABRP GADD45A GADD45B GAK GALK1 GALM GALNT10 GALNT18 GALT GAPDH GAPVD1 GART GBA1 GBP3 GBX1 GCHFR GCLC GCSH GDNF GDPD5 GEMIN5 GFM2 GFOD1 GFUS GGA1 GGA3 GHR GIGYF1 GIGYF2 GINS2 GINS4 GIT2 GLIPR1 GLIS2 GLMP GLS GLS2 GM2A GNAI1 GNAQ GNG2 GNL3 GOLGA4 GOLGB1 GOLIM4 GON4L GPATCH4 GPR153 GPR157 GPR176 GPT2 GPX1 GPX2 GPX3 GRHL2 GRINA GRK5 GSN GSR GSS GSTA2 GSTK1 GSTO1 GTF2H1 GTF2I GTPBP1 GTPBP2 GXYLT1 H1-10 H2AJ HABP4 HAS3 HAUS5 HBEGF HCFC1 HCFC1R1 HCFC2 HCN2 HDAC11 HDAC5 HDAC7 HDDC3 HDGF HDGFL2 HDHD2 HEATR1 HECTD1 HECTD4 HELLS HEMK1 HERC1 HERC2 HERC5 HERPUD1 HERPUD2 HEXB HEXIM1 HIBADH HILPDA HIPK3 HLA-A HLA-B HLA-DMB HMBOX1 HMG20B HMGA1 HMGCL HMGCS1 HMOX1 HNF4G HNRNPA0 HNRNPA2B1 HNRNPH3 HNRNPM HNRNPR HNRNPU HS1BP3 HSBP1 HSD11B1 HSD17B8 HSF4 HSP90AA1 HSPA6 HSPA8 HSPB1 HSPG2 HSPH1 HTRA1 HYAL1 IARS1 IARS2 ICAM1 ICMT ID4 IDH1 IDH2 IER2 IER3 IER3IP1 IFFO2 IFI27L2 IFI30 IFI35 IFITM1 IFNGR2 IFT43 IGFALS IGFBP3 IGSF23 IGSF3 IGSF9 IKBKB IKZF2 IL18BP IL6 IL6ST IMP4 IMPA2 IMPDH1 INF2 INHBA INHBE INSIG1 INTS7 IPO5 IPO9 IQGAP3 IRAK1 IRF2BP2 ISG15 ITCH ITFG2 ITGA5 ITGB6 ITM2C ITPK1 JCAD JMJD1C JPT1 JUN JUNB JUND KANSL2 KAT6B KATNAL1 KAZALD1 KCNK5 KCNK6 KCNQ5 KDELR3 KDM2A KDM4A KDM4B KHNYN KIAA0513 KIDINS220 KIF13A KIF21B KIF23 KIF5B KLF11 KLF2 KLHL21 KLHL22 KLHL30 KLHL4 KMT2A KMT2B KMT2C KMT2D KMT2E KNTC1 KPNA2 KRT17 KRT6C KTI12 KTN1 LAGE3 LAMA1 LAMA5 LAMB2 LANCL1 LARS1 LASP1 LAT2 LATS1 LCN2 LDHB LDLRAP1 LENG8 LEO1 LEPROT LGALS1 LGALS9 LGI2 LIM2 LIMK1 LIN54 LIPG LMO4 LMTK1 LOXL1 LOXL2 LPCAT3 LPIN2 LPIN3 LRCH1 LRCH3 LRIG1 LRIG3 LRP1 LRP6 LRRC20 LRRC37B LRRC45 LRRC46 LRRC8C LRRIQ1 LSM4 LSS LTF LTV1 LURAP1L LY6G6C LY96 MACF1 MACROD1 MAD1L1 MADD MAGED1 MAGI3 MAL MALT1 MAN1C1 MANBAL MANEAL MANSC1 MAP1A MAP1B MAP3K14 MAP3K8 MAPK13 MAPKAPK3 MAPRE3 MAPT MARCKSL1 MATK MATR3 MAU2 MAZ MBD3 MBNL3 MCM3AP MCM4 MDFIC MDN1 ME1 MECOM MED1 MED13L MED28 MED6 MELTF MET METAP2 METTL21A METTL23 MFGE8 MFSD12 MGST1 MGST3 MIA MIA2 MICALL2 MICB MID2 MIDEAS MIEN1 MIIP MIMS2 MINDY1 MISP MISP3 MKI67 MKRN2OS MLLT10 MMD MMP13 MMP7 MNMIP1 MOK MPG MPRIP MPV17L2 MRNIP MRPL10 MRPL34 MRPL48 MRPS18B MRRF MRS2 MST1 MST1R MT-ATP6 MT-CO1 MT-CO2 MT-ND1 MT-ND3 MT-ND5 MTDH MTERF3 MTHFD1L MTHFD2 MTMR1 MTMR11 MTMR6 MTO1 MTRR MTSS1 MUC20 MUC5B MVB12A MVD MVP MX1 MXD3 MXRA5 MYCL MYCN MYDGF MYL9 MYO19 MYO1B MYORG MYSM1 MZF1 MZT2A NAA16 NAGA NAGK NARF NASP NBL1 NCAPD3 NCBP1 NCCRP1 NCDN NCKAP5 NCLN NCOA6 NCOR1 NDRG1 NDRG2 NDST1 NDUFS8 NDUFV1 NEK10 NEK6 NEMF NEO1 NET1 NEU1 NEURL1B NF1 NFKB2 NFKBIE NFKBIZ NIM1K NINL NIPBL NISCH NIT2 NKG7 NKTR NLK NLN NLRX1 NOA1 NOC3L NOL6 NOL9 NOLC1 NOP14 NOP2 NOTCH3 NPC1 NPC2 NPLOC4 NPNT NQO2 NR2C2 NR4A1 NRARP NRDC NRP2 NSMCE1 NSRP1 NSUN2 NSUN4 NTAQ1 NTPCR NUAK2 NUCLEOLIN NUDCD1 NUDT4 NUMBL NUP155 NUP160 NUP188 NUP210 NXF1 OAS2 OCEL1 ODC1 ODF2L OGFOD2 OGFOD3 OGT OLFML2A OPTN ORC2 OSBPL9 OSER1 OSGIN1 OSR1 OSR2 OTUD4 OTUD6B P3H1 P3H2 PABIR2 PABPN1 PACC1 PACSIN1 PAFAH2 PALMD PAM PANK1 PANX2 PAPOLG PAQR5 PARD3B PARM1 PASK PAXBP1 PAXX PC PCDH7 PCED1A PCF11 PCGF5 PCM1 PCNA PCNT PCNX3 PCSK6 PDCD11 PDCD6IP PDE4B PDGFB PDHB PDK2 PDLIM1 PDLIM2 PDPK1 PDS5A PDXDC1 PDXK PDZD11 PEF1 PEG10 PELI1 PEPD PFKFB4 PGAP1 PGAP6 PGM1 PGP PGPEP1 PHACTR2 PHETA1 PHF12 PHF3 PHGDH PHIP PHKB PHLDB1 PHLPP2 PHRF1 PHYH PI4K2A PI4KA PIAS1 PIBF1 PIEZO1 PIGA PIK3CD PIK3IP1 PINK1 PIP4K2A PIR PJA1 PKD1 PKD2 PKHD1 PKN1 PKNOX1 PKP2 PKP4 PLA2G3 PLAAT3 PLAC8 PLAGL1 PLAU PLAUR PLCD1 PLEKHA2 PLEKHA8 PLEKHF1 PLEKHG2 PLEKHG3 PLET1 PLIN3 PLK2 PLK3 PLLP PLS1 PLXDC2 PLXNA3 PLXNB1 PLXNB2 PMM1 PMM2 PNISR PNN PNPO PNPT1 PODXL POFUT4 POGLUT1 POGZ POLA1 POLD4 POLE POLL POLR1A POLR2G POLR2I POLR3E POLR3GL POMT1 POSTN PPFIA1 PPIC PPM1J PPP1R13L PPP1R14A PPP1R35 PPP1R3C PPP1R7 PPP2R1B PPP2R2C PPP2R3B PPP4R3A PPP4R3B PPP6R1 PRAF2 PRDM15 PRDX1 PRDX2 PREX1 PRICKLE2 PRKCZ PRKD3 PRP4K PRPF38B PRPF39 PRPF40A PRR15L PRR22 PRRC2A PRRC2B PRRC2C PRRG1 PRRT1B PRSS12 PRSS16 PRTFDC1 PRXL2B PSAPL1 PSAT1 PSCA PSENEN PSMB8 PSMB9 PSMD1 PSME2 PSME4 PTCD3 PTGER4 PTGFRN PTGR3 PTPN11 PTPN13 PTPN14 PTPN6 PTRH1 PUS7 PUSL1 PWP2 PXDC1 PYCR1 QDPR QPCTL R3HCC1 R3HDM1 R3HDM4 RAB11FIP2 RAB11FIP3 RAB11FIP4 RAB11FIP5 RAB13 RAB15 RAB19 RAB7B RABAC1 RABEPK RABL3 RAD50 RAI1 RALGAPA2 RALGAPB RANBP2 RAP2A RARRES2 RASGRP1 RASSF1 RASSF8 RBBP6 RBBP8 RBM23 RBM25 RBM33 RBM38 RBM39 RBM5 RBMS2 RBMX RC3H1 RCAN3 RCVRN RDH14 RECQL4 RELB REPIN1 REXO4 RFC2 RFTN1 RFX7 RGCC RGMB RGS20 RHEX RHOC RHOG RHOT2 RIC8B RIF1 RIMS3 RIMS4 RIOX1 RIPK1 RLF RND1 RNF114 RNF19B RNF215 ROGDI RP9 RPAP1 RPGRIP1L RPL10 RPL10A RPL13A RPL17 RPL24 RPL29 RPL35A RPL36 RPL37A RPL7A RPLP0 RPLP1 RPN2 RPP30 RPRD1A RPS11 RPS15A RPS16 RPS2 RPS21 RPS26 RPS27A RPS3 RPS6KB1 RPS8 RRAGC RRAS RRP12 RSRC2 RSRP1 RTEL1 RTN2 RTN3 RTN4RL2 S100A1 S100A12 S100A13 S100A14 S100A16 S100A5 S100A6 S100A9 SAA2 SACM1L SAFB SAFB2 SAP30L SAT1 SATB2 SBNO1 SCAF11 SCAF4 SCAND1 SCARB1 SCFD1 SDC1 SDC4 SDCBP2 SDF2L1 SDHC SEC16A SEC24D SECISBP2L SELENBP1 SELENOM SELENOP SELENOS SEMA3C SEMA3D SEMA4A SEMA4G SENP1 SENP6 SERPINB1 SERPINB6 SERPINB9 SERPINF1 SERPINF2 SERPING1 SERPINH1 SESN2 SETD1A SETD2 SETD5 SETX SEZ6L2 SF3B1 SF3B3 SFI1 SFPQ SFSWAP SGK1 SGSH SH2B1 SH3BGRL3 SH3YL1 SHARPIN SHC1 SHISA4 SHISA5 SHLD2 SIDT2 SIGLEC11 SIRPA SIX4 SLC16A10 SLC16A12 SLC16A14 SLC17A5 SLC1A1 SLC25A23 SLC25A33 SLC25A6 SLC26A2 SLC2A2 SLC2A6 SLC2A8 SLC30A3 SLC34A3 SLC35F5 SLC36A1 SLC38A2 SLC38A3 SLC39A9 SLC3A2 SLC41A1 SLC44A4 SLC45A4 SLC48A1 SLC4A2 SLC66A2 SLC66A3 SLC67A1 SLC68A1 SLF2 SLPI SLTM SMAD6 SMARCA1 SMARCA2 SMARCAD1 SMARCD2 SMC2 SMC3 SMC4 SMG1 SMIM1 SMIM10L1 SMIM10L2A SMIM11 SMIM29 SMO SMPD4 SMPDL3B SMTN SNAI1 SNAI2 SNAPC4 SNAPIN SND1 SNED1 SNTB2 SNX19 SNX8 SOCS5 SON SOWAHB SOX2 SOX6 SOX9 SP140 SPACA6 SPATA20 SPCS1 SPECC1 SPEF1 SPEN SPPL2B SPR SPRY1 SPRYD3 SPTB SPTBN2 SRCAP SREK1 SRP72 SRPK1 SRRT SRSF1 SRSF10 SRSF11 SRSF2 SRSF5 SRSF6 SRXN1 SS18 SSB SSR2 ST3GAL1 ST3GAL4 ST6GALNAC4 ST6GALNAC6 STAT5A STAT5B STK10 STK4 STMN1 STX1B STX8 STXBP5 SUGP2 SULF1 SULF2 SUMF2 SUPT3H SVBP SYNC SYNCRIP SYNE1 SYNE2 SYNE3 SYNGR1 SYNRG SYTL2 SZT2 TADA2B TADA3 TAF10 TAF4B TAF8 TAGLN TANGO2 TAP1 TASOR TASOR2 TBC1D22A TBX2 TCAF1 TCEA3 TCERG1 TCF20 TCF7L2 TCHP TCIM TCOF1 TCP1 TCP11L1 TEAD1 TEP1 TES TESK1 TET3 TFB2M TFDP1 TFRC TGFBR2 TGM2 THNSL2 THOC1 THOC2 THSD4 TIA1 TICRR TIMP1 TIMP2 TIMP4 TINAGL1 TJP3 TK2 TMBIM1 TMCC3 TMCO4 TMED3 TMED5 TMEM106A TMEM107 TMEM134 TMEM141 TMEM14A TMEM151B TMEM154 TMEM165 TMEM184B TMEM205 TMEM214 TMEM245 TMEM45B TMEM50A TMEM50B TMEM51 TMEM52 TMEM59L TMEM63B TMEM63C TMEM67 TMEM70 TMEM9 TMEM92 TMSB10 TMSB4X TMTC3 TNFAIP2 TNFAIP3 TNFRSF12A TNFSF9 TNIP1 TNNI3 TNNT1 TNPO1 TNRC18 TNRC6A TNS3 TOM1 TOM1L2 TOMM34 TONSL TOP1 TOPBP1 TOR4A TP53BP1 TP53I13 TP73 TPR TRA2B TRAF1 TRAF2 TRAF3IP2 TRAFD1 TRAK1 TRAPPC6A TREH TRIB3 TRIM25 TRIM35 TRIM47 TRIO TRIP13 TRIT1 TRMT9B TRPC6 TRPM4 TRPV2 TRPV6 TRRAP TSC1 TSLIG3C TSNAX TSNAXIP1 TSPAN1 TSPAN15 TSPAN17 TSPAN31 TSPAN33 TTC1 TTC14 TTC27 TTC3 TTC38 TTC9 TUBB2A TUBB4B TUFT1 TWF2 TWSG1 TXNDC12 TXNIP TXNRD1 TYRO3 U2AF2 UBA2 UBA52 UBALD2 UBE2L6 UBE2S UBL7 UBP1 UBR2 UBR3 UBR5 UBXN1 UGP2 UHRF1 ULK3 UNC13A UNC45B UNC5CL UNK UQCC2 URB1 UROD USHBP1 USP15 USP16 USP18 USP20 USP24 USP25 USP32 USP34 USP40 USP47 USP54 USP6NL USP7 USP8 UTP20 UTP25 VAMP3 VAMP8 VGF VILL VIM VIPR1 VKORC1 VLDLR VMP1 VPS13A VPS13B VPS13D VPS26C VPS37B VPS37C VPS37D VPS50 VRK1 VSIG10 VTCN1 VWA1 WAC WARS1 WASHC5 WBP2 WDFY2 WDR26 WDR4 WDR62 WDR90 WDR91 WDR97 WFDC1 WFDC2 WIPI1 WNK1 WNK3 WNT11 WNT5B WNT7B WTIP WWC1 WWC2 WWP1 WWTR1 XBP1 XKR8 XRCC6 XRN1 XRN2 YBX3 YIF1A YIF1B YIPF2 YLPM1 YPEL1 YPEL2 YPEL5 YWHAB ZBED5 ZBTB18 ZBTB40 ZC3H11A ZC3H14 ZC3H7B ZCCHC14 ZCCHC2 ZCCHC8 ZDHHC14 ZDHHC20 ZDHHC24 ZFAND2A ZFC3H1 ZFHX2 ZFP28 ZFP30 ZFP36 ZFP36L2 ZFP91 ZFPM2 ZFR ZFX ZFYVE27 ZHX1 ZMYM1 ZMYM2 ZMYND11 ZMYND8 ZNF185 ZNF236 ZNF24 ZNF260 ZNF276 ZNF280C ZNF292 ZNF324 ZNF326 ZNF335 ZNF446 ZNF454 ZNF654 ZNF664 ZNHIT1 ZSCAN25 ZSWIM8 ZW10 ZXDC ZZEF1 ZZZ3

Column: Table_1.XLSX-Sheet1-Table_S1_Primer_sequences_and_annealing_temperatures_for_polymerase_chain_reactions
Caption: the following results (16, 21). The primers for the selected genes are listed in **Supplementary Table S1**  Click here for additional data file
Genes (9): MAP2K1 MAP3K8 MKNK2 NFKB2 NFKBIA RRAS TGFB1 TNFAIP3 TRAF1

Column: fnut-09-944390.nxml--Unnamed_1
Caption: DEGs related to the main immune pathways in the L-vs.-H6-L group are shown in **Table 3**  Log2-fold change and p-value statistics of significant differentially expressed genes related to the main immune pathways in the L-vs-H6-L groupNFKB2MKNK2MAP2K1HSPA1sPPP3CGADD45MAP3K8DDIT3HSPB1CSF1RRASRRAS2PLAUTRAF1NFKBIALY96TRIFICAM1MALT1IL8PARPTNFAIP3BIRC2_3CREB5EDN1ITPR1PMAIP1LDHGAPDHHMOX1PGKALDOIFNGR2TFRCTIMP1NBL1INHBBINHBEPDGFBDUSP10SMAD2_3SMAD6ID1E2F4_5BMPR1BID2ID3ID4SMAD7PFKFB3EP300PDPK1CAPN1SOCS3MRASEREGTGFB1RIPK1DUSPNR4A1CACNB3PDGFRBFGFR3MET
Genes (55): BMPR1B CACNB3 CAPN1 CREB5 CSF1 CXCL8 DDIT3 DUSP10 DUSP5 EDN1 EP300 EREG FGFR3 GADD45A GAPDH HMOX1 HSPB1 ICAM1 ID1 ID2 ID3 ID4 IFNGR2 INHBB INHBE ITPR1 LY96 MALT1 MAP2K1 MAP3K8 MET MKNK2 MRAS NBL1 NFKB2 NFKBIA NR4A1 PDGFB PDGFRB PDPK1 PFKFB3 PLAU PMAIP1 RIPK1 RRAS RRAS2 SMAD6 SMAD7 SOCS3 TFRC TGFB1 TICAM1 TIMP1 TNFAIP3 TRAF1
